Paper: PMC9297641 (part 43 of 92)
Source: Rummagene, which extracts columns of genes from supplementary tables. Genes are given as human symbols even where the study used another organism, and not in the table's order.

Column: 12920_2022_1306_MOESM3_ESM.xlsx-GO_gene_sets_used_in_the_GSEA-Unnamed_100
Caption: Additional file 3. GO and KEGG gene sets used in the GSEA
Genes (1351): NOX1, NFIX, UNC13D, HSP90AB1, CALM3, AMBP, PYCR2, C3, TAPBP, ARV1, ZNF365, EPHB6, WDR26, PSAP, ZC3H14, KRT1, FOXP3, TREX1, SEMA3C, ANXA2, OR52A5, COLQ, ADIPOQ, RHOQ, PDCL, MAB21L2, TBX21, PPM1G, EXT2, PLCB1, HKDC1, HSPA2, LMX1B, ROCK1, PSEN1, PIK3CG, P2RX4, USP5, THOC1, DCUN1D2, TINF2, MUC1, FANCD2, TP53, KIF11, GATA3, PSME4, AHSG, FOXE3, BNC2, RHOBTB2, GTF2H5, NQO2, GREM1, FZD6, UBB, ARRB1, PPP1R13B, HGF, FAT4, PRTN3, KLHL17, IL7, BMP6, IPO9, CTCF, RASSF2, LGMN, SLC20A1, PDZK1, BIN1, EXT1, PDGFB, MEFV, ELL, GTF3A, HADHA, BRCA2, CUL4B, MTFMT, OFD1, KCNE1, GRAMD1A, LETM1, RNASEH1, DACT1, FLOT2, FGR, PPM1D, STAT4, SYNJ2BP, KCNJ8, NPFF, OSBP, CNOT1, SEMA3G, A4GNT, IFNA4, IRF6, TNF, CCL7, PNKP, PPIB, TMSB4Y, B3GALNT2, RNASE3, CCL28, SMCHD1, QKI, OBSL1, AP4B1, PDE4D, RAPGEF1, GNA14, PRDM14, PDPK1, SLC13A3, C1QBP, PRKACA, SLC30A10, SFRP2, NUP43, OR8B12, SERPING1, NPAS2, ITPR3, XPA, DYNC2H1, CXCL12, KMO, MARS2, DERL1, TTR, CERKL, GMNN, PIK3CD, MERTK, TGFB1, POLR1B, GRIN2A, SCO1, ANG, CD4, SLC39A8, APBB1IP, IRF7, ZBTB20, SDHA, EZH2, HEXB, ALX3, RAB23, SIRT2, RPS20, PARN, EEF1E1, SMS, CC2D1A, UGP2, GATA1, CALB1, RNASE13, STK39, ALG1, KALRN, GRIK2, SREBF2, GYPC, C4A, ENPP1, PSMA4, CRTAP, OR1C1, TTC19, NRCAM, TAF4, SMARCE1, BICD2, PLS3, TPM1, FBXW7, CCNL1, UBE2I, CD36, HIVEP2, SMURF1, PPP1CB, F2R, SCN1B, TAF1A, SMAD5, ERBB4, CCL3L3, PREX1, RPS7, ASCL1, ASCL2, MAGEA3, SPATA2, RAB3GAP1, GATA4, AXIN2, ERCC3, ABLIM1, SLC7A10, RPL39, DNM1L, AP3B1, PANX1, GAS6, ADIPOR2, B3GALT1, ABCC9, SSH1, KDR, MAGED2, PRMT6, SLC2A1, ENOSF1, FBXL3, PTX3, EBF3, PTK2, DET1, SSRP1, BMF, TARBP1, NLE1, ARL3, STAU1, CENPO, DYNC1LI1, DDX21, HSD17B4, CEP290, SRY, DCX, PKD2, TPP1, PGM2L1, TMEM59, PCNA, PSMA2, RUFY1, GSTA3, KCNAB1, WASL, PEX12, RIMBP2, LMBR1L, PVR, KPNA2, ULK2, ALDH6A1, GRB2, USP48, PSMB8, UTRN, TFAP4, CD6, ANAPC11, MSRB3, CUL1, RNF146, POLR2C, MAPRE3, HOXB9, SEMA6A, PDHA1, PDE2A, SNRPC, IFNA14, ARF3, RBM8A, SORBS2, PSMA5, DOCK7, GDF5, ACP5, CNTNAP2, PPP3CC, STK24, COL11A1, PML, WWC1, DBNL, NME2, RPL41, ITGB2, MYD88, COMT, HSF1, RGS2, COX10, MAT2A, TMPRSS7, UNC5CL, RET, WDFY3, RPS4Y1, SH3BP1, CLDN5, HOXA9, TNFRSF1B, CAV3, DDAH2, PIGY, FGF3, PORCN, STAB1, SYNE1, FRMPD4, MKRN3, TRIP12, GLI3, NTNG1, TIMP4, BBS4, VAMP1, LCN1, NPPA, COL1A1, GATA2, ATP1A4, NKX3-1, CD46, ARSB, STAC2, ACSBG1, PTPRC, PAX2, HSPG2, RGS4, NEDD8, HMGN3, SDHB, SLC12A4, YTHDC1, PSMD12, VPS4A, GPC4, KRTAP10-6, PNPLA1, PRKAG3, RNF168, A4GALT, RARRES2, RBPJ, LPL, KIF1B, FGF2, TBK1, NTNG2, PSMB4, ERN1, VILL, REEP1, CBS, C5, LMTK2, FEZ1, RPS28, OGT, KPNA3, CAV1, MYC, USP8, USP9Y, CD74, ICOSLG, BCAN, NPPC, ZSWIM5, NPM1, GGT1, HRAS, RASGRP1, IGSF9B, BCL6, KIF5C, RAP1A, DUSP6, HCK, PPP3CB, DDHD1, LXN, COASY, ALDH1L2, PSMD11, GAA, ATP1B2, KLHL22, SH3TC2, ANXA9, TRIM8, HCLS1, HLA-DRB1, SMG1, TNFAIP3, ANXA6, DMAP1, HMGCR, WDR19, MYADM, CEP63, FOXC1, MORC1, SPAST, CAB39, MYOCD, SLC5A5, PSMB3, IFT80, PSMD5, ZBTB16, FGB, LZTFL1, NOL9, SLC5A6, WIPF1, CNOT2, TMEM126B, STX16, MRPL49, ABR, PTPN9, PKIA, SDHC, WDR48, TPH1, HBP1, RGR, POLB, AXIN1, SDCBP, ANK3, DPY19L1, GAS1, SDC1, PRMT8, CITED2, KCNB1, PIGA, PCCA, PRPS1L1, PATZ1, PHKA1, SLC18A2, TSG101, FKBP1B, VDR, AP3B2, POMT1, KIAA0753, ISL1, AIP, SLC35A2, GPT2, TRAF1, NT5C, GNAQ, TUBB3, UCHL5, IQCB1, PDGFRA, MRPL48, MTX2, ARID1A, AGTR2, TRAF2, VAC14, XPO4, COX5A, KLK7, TLR4, SLC16A2, TTLL5, FLRT2, TLN1, CNOT6, LAPTM4B, AMMECR1, RPL22, AVP, KISS1, LACTB2, CHMP1B, PARL, STARD7, SEMA3A, CFTR, SFRP1, MGAT2, LCAT, SLC34A3, STAT2, BRAF, SRGAP1, PPP2CB, NOTCH2, STAR, NSUN2, TRPM2, RPL10, RHOA, CELSR1, MPZ, MFAP5, SLC7A7, TRIP11, PPIG, CACNA1H, C19orf12, RFWD3, BID, P4HB, SNRPF, RAC3, TANC1, ADAMTSL2, GALNS, AAAS, NFATC3, LRP1, ACVR2A, IFT57, WWOX, PRKAA1, CASP10, MIS12, SHANK3, NDUFA8, TFAP2A, DCHS1, ARFGAP1, LGR6, SNIP1, LMNA, WNT7A, CLEC7A, NUMA1, TAC3, INSIG1, KIF22, NRXN2, TAF7, SORT1, L2HGDH, SRMS, CLASP1, GAL, SLC9A1, SURF1, FZD9, PPAT, KLF15, IQSEC2, HOXB6, RAB8A, GPKOW, AGL, PPP3CA, UBE2V2, CRNN, PRKACB, HARS2, MRPL32, LAS1L, MTA1, ATP6V1A, ITGA2, CASP3, PBK, FGF17, PLXNB1, ERGIC1, CARD11, RDX, FGF19, ITGA2B, ODC1, PIGB, TCF12, RPS19, HECTD1, GMPPB, PTK2B, DOCK8, ATAD3A, AGRN, SGTA, RPL37, RBM10, JAK3, DNAJC6, GOSR1, MAK, FGFR1OP2, ITGB3, SFXN1, PLD2, SELP, FGFR3, SLC9A7, CLEC12B, GTF3C2, PEX19, PSMC3IP, DNMT3A, VNN1, TBXA2R, HMGB3, STAT3, CSPP1, CCND3, IL2RA, ZIC2, HOXD13, COPB2, PIGS, CHMP4A, HNMT, POLD4, RIPK2, FCGR2B, ESPL1, PKP4, APOC2, FBXL6, S100A9, COL2A1, ATP6AP1, MAD2L2, PTTG1, SH3GLB1, UBTF, NSD1, LIPA, RYR1, HAO2, IRAK1, HDAC6, PPARA, DPH1, KCNMA1, CACNG6, SETDB1, ARL2BP, SRF, FAM89B, GNAO1, BECN1, PACSIN1, MCTP2, TBC1D10A, PA2G4, TRPM4, INSR, FCN2, SLC23A2, BRIP1, TRAF7, CNIH2, SACK1A, BMP1, SGCE, EIF2AK3, HDAC1, GPAM, GRIA2, SPTAN1, ATP6V1B2, MRPL24, PPA2, STAM, GPRC5B, PPM1F, ANKRD27, ST8SIA1, SLC23A1, DICER1, SKIC2, YES1, HMGA2, TACR3, ACADM, MFAP4, MTDH, BAK1, CHST3, PPP1R9A, AFF4, GALC, DNAH1, MTM1, PTPN22, D2HGDH, FAM20C, PPP2CA, POP1, SATB2, HAP1, PDP2, PGK1, ASPSCR1, SP1, EFNB1, LRP5, RPL26, RAB8B, TGFBR1, RPA2, VPS4B, EXOC1, PYCARD, STEAP4, MESP2, FANCF, GUCA1B, WAS, DZIP1L, ATP13A2, IKBKB, KCNJ16, GRPEL1, SMO, PMCH, VPS36, NCAPG2, SOCS5, STEAP3, XYLT1, HECW2, POLR1D, FYCO1, ORMDL3, WNT3, KRAS, GNAI2, HLA-DPB1, ABCC6, REST, DGUOK, BIRC5, EOMES, NR0B1, MMP14, METRNL, TRIM33, UBE2T, SMARCD1, XBP1, EPAS1, MAPK1, PLA2G4A, CCL5, BAZ1B, SLC45A3, LRSAM1, TEX12, NUDT2, GJB3, RFC1, CHST1, STXBP1, TP53INP1, SYK, FTO, SOX4, POLR3B, PDK4, SERPINF1, SAMD4A, TSPAN13, ABT1, SH3GL1, HIF1A, ABL1, PHGDH, RAD51, IRAK4, PIP5K1C, RASIP1, DNM3, DIP2A, WDR35, NFE2L2, CCL13, WNT7B, RTEL1, FLCN, REN, ARHGDIA, SUMO3, CACNA1A, GRIA3, MORC2, SLC2A3, GIT1, AP3D1, ADAM17, TTC8, SYCP3, RAB11A, TXNDC8, IKBKG, B2M, CCR1, KIFAP3, BGN, CD3E, PKP2, TRIO, MYH7, IGFBP1, DUSP22, MAX, GUCY2D, AKR1B1, C5AR1, SAA1, MEN1, EPX, SREBF1, SLC39A14, BMP2, PRRT2, POLA1, ADAM18, LYST, SEMA4A, APOA1, RPSA, UPF3A, TNPO3, AURKB, NCF1, NOTCH1, STC1, NDUFB10, BLOC1S1, NTF3, NUP107, GALNT11, STX10, GPHN, CCNY, DYRK1B, FGF18, AEBP1, NFYB, HOXB3, RUNX2, FASLG, TGFB3, ITGA6, FANCA, GNG3, LRP6, INHBB, ITGA7, MTIF3, CHAT, MED18, TARDBP, ACACA, TMPO, RDH12, GOSR2, SEMA3F, MRPL12, SET, MAPK11, UXT, GAK, NENF, STIM1, LAMP2, EXOSC2, ZDHHC2, RSPO3, MSN, SLC29A3, FLNA, HOXD3, CUL7, PISD, TCIRG1, PCF11, TAF5, STX11, KIT, SLC24A2, ABCA5, IFT52, TBL1XR1, CRB2, WDR73, LONP2, HIPK2, TNFRSF14, RPL11, SLC4A8, RPS21, PRMT1, CDT1, COL4A1, TRPV1, AQP10, RAI1, TTN, TMEM33, TFEB, ANXA1, RPA3, NEDD4L, CASP1, MEF2A, CBX5, REXO4, CNOT4, DHH, RASA1, VPS13B, ACOT11, DOT1L, NEFH, NLRP1, RHOG, MYO5C, MLH1, TNPO2, MAPRE1, SLC25A26, CD96, CDC20, P2RY6, ARG2, PEX3, RPL37A, MRAS, SH2D1A, OSBPL3, DIAPH2, C9orf72, HYLS1, PRPF3, GPS2, HDAC4, P2RX2, ATP7A, CREB3L2, BMP7, CCND2, CCNB1IP1, SETD1A, NBN, PTN, TMEM102, MICAL1, SMARCAL1, LEP, POLR1C, PSMD2, MFAP1, ATG5, SLC12A8, PIK3CA, LAMB2, TESK1, SRP54, FZD2, MAD1L1, SIN3B, PON2, GPR27, TRPS1, FBXO25, AKT1, ABCB11, KISS1R, TLR3, ERCC2, GABRA5, EED, MRPS10, TBC1D10C, IL1RN, ARL2, TNNT2, ENO3, LMBRD1, KCNN3, GUCY1A2, FFAR1, TBL1Y, B4GALT7, NF2, UBE2V1, CRELD2, TTLL3, ACAT1, CBR4, ABCB4, CDC42, PSPH, POMT2, PTGFR, MDM2, COL18A1, IL15RA, LAMB3, MT1F, GSK3B, EXOSC9, CLDN1, PIGQ, GATM, PTGFRN, MAP2, DBT, PDE9A, SS18L2, ATRX, VAMP2, PCSK4, IL6R, HTR2A, NFKB1, FBXW8, ATXN10, TRPV4, NID1, CP, LLGL2, TSPYL5, RAE1, TMOD4, GLS, MALT1, CIDEC, TNR, SHH, DCP1A, BCOR, CFHR1, PLXND1, GBE1, NONO, IARS2, POMGNT1, EVL, IMPDH1, RNF2, FBXO22, TLR2, HDAC3, SPOP, METTL3, PITX2, OR52N5, APOL1, CAND1, RAB4A, SLC6A9, RBBP8, MAF, PHIP, PEX7, MTUS1, EDARADD, ABCD1, TUBB8, CHST11, CA4, MCC, CSNK2B, SESN1, TWIST1, PANK1, IL6, RABGAP1, ALDH1A2, EBP, APP, IGSF8, MST1, AMACR, MYF6, BCL3, ALMS1, ANXA7, TMEM108, OSGEP, NHLRC2, ADAMTS1, JMJD1C, SNW1, APLN, CDC73, ROCK2, CXCL11, IL1RAPL1, SLC25A30, GMFB, LHX4, GRK1, PEX5L, PER3, MEST, RIN3, STXBP3, DDX59, IFNG, NAGLU, CD81, GNL3L, CYFIP2, TAL1, NFKB2, CHST12, CBX2, PIGK, AQP2, PHKG2, IL23A, FXYD1, BRI3, OPA1, ADAM15, EMD, PEX11G, GPR148, PAFAH1B1, VPS33A, HGD, PAG1, TMED9, MAB21L1, PCDHA12, PRKCA, C6orf89, NUP54, CLSTN1, DLEC1, NFASC, KCNJ2, VDAC1, NUSAP1, PTPRR, VPS13D, HIP1, GRIN1, NDUFS2, NDEL1, SHMT1, HLA-DMB, MEF2C, IGFBP2, OR4C11, SH2B1, TPM3, ICAM1, EPHB2, LRRC56, PRDM9, SMC3, PEPD, WNT1, HMGB1, SLC25A19, SCNN1B, UBE2D3, FLNB, SLC17A5, PEX14, MADD, SCO2, IL33, MAP2K1, KIR2DL4, NDRG4, HORMAD1, HMOX1, RAC1, XRCC3, PPIA, BUB3, KLF7, SLC30A2, CYFIP1, SMARCA4, SAMM50, TRIM34, COL1A2, PDXP, RAB3A, CD99L2, MID1IP1, ASPH, IL6ST, RAP2A, HFE, SLC39A10, PAX8, NDUFB11, BCL2, CLIC4, NKAP, TRIP6, SMAD3, ADA, CACNA1E, PEX16, FAAH, PSMD13, MLX, OR6F1, CLN3, DNAJC19, POLR3A, CTNNB1, PLAGL1, FUT8, ABCC11, ALDH3A2, NPC1, ERG, GLA, PINK1, IFITM1, ITGB4, CBFA2T3, FBXO31, LIMK1, ITPA, PIGL, ARG1, PLCG1, DHX16, SLC4A7, DCLRE1C, NR1H4, IL2RG, TGFBR2, FZD5, FKBP1A, SRC, IRS2, GALNT14, ERRFI1, P2RY1, MUSK, MAPK9, NR4A2, MAP3K5, RND2, PEX6, GFPT1, TERT, GUCY2F, FRG1, PSMD9, CEL, GZMA, LTBP4, PFKFB2, VPS11, PARP11, PHLDB2, FKRP, TLR9, PSMC3, SCG3, INTS1, PSME2, IFIH1, AVPR1A, PSAT1, RPUSD3, SLC6A8, SETBP1, KCNAB2, ZAP70, TSPO, ATP1B1, CCDC8, PRPSAP1, CD9, NEDD4, PTAFR, TAF15, IMP4, PSMD1, LAG3, GPC3, NCOR1, PLOD1, PTEN, IL12A, LYN, PDE8B, CA2, ASPM, TSC2, IMPG2, BMPR1A, FBXW11, BAG3, STAG2, RPS15A, COL5A1, KCNN2, MMP9, B4GALT1, KLF13, DDX11, DNAH17, SNAP25, WAC, TACSTD2, NR1H2, SNX10, GPR143, TF, RNASET2, PARVB, HERC2, FBN1, ERCC1, UBE3A, MTRR, RECK, PSMB1, LIF, ATR, IFT172, PUM2, TWSG1, KIF7, MVK, SEL1L, SMARCA2, VPS13A, SETX, IFNGR2, SCD, PRDM8, ABCA7, ALOX15B, DYNC2LI1

Column: 12920_2022_1306_MOESM3_ESM.xlsx-GO_gene_sets_used_in_the_GSEA-Unnamed_101
Caption: Additional file 3. GO and KEGG gene sets used in the GSEA
Genes (1318): IFNA16, NOTCH1, ADIPOR1, ABL1, FASN, ADAMTS10, PBX1, FGFRL1, HMOX1, FXYD3, GRIN2B, SASH1, NAGPA, OGT, PDSS1, FIS1, PMVK, SYK, SLC6A8, NAGLU, CENPM, SIAH2, RABGAP1, GGTA1, IL21, ATAD1, IL1RN, STK24, RANGAP1, IKBKB, TSPAN17, POF1B, MYL2, FKRP, SLC2A3, IQCB1, NFYC, CNOT1, GRIN1, KCNIP3, IL3RA, SARM1, MAPK10, SEMA6B, BPGM, APEX1, MIF, F5, IL7R, CNTNAP2, KBTBD8, CD34, PPP3CC, PODXL, PDE3A, PCDHA11, FZD1, G6PD, ECHDC1, AGRN, NPM1, SMAD1, PSTPIP1, CA2, CACNA1A, ISG15, RTEL1, MAGOH, ACTG1, PSAP, PSMB9, SYNJ1, CDKN2C, GBP1, IRS1, RFWD3, STS, GAA, ANXA3, ASGR1, BCAR3, DCHS1, CDKN2B, TGFBR2, LDLR, FGF1, PARP10, OR51M1, TRPS1, DDR1, ACADVL, NPY2R, CD74, CLCN7, NFKB1, DDX11, P4HB, WRN, ABCD1, NCOA4, HCLS1, SMS, HOXA6, VCL, CCR1, PAPSS2, POLH, AP4S1, LMAN2L, APOL2, PSMD2, CD200, BSG, EWSR1, ZSWIM6, PDE5A, RGS4, CEACAM1, NUP107, ASCL1, SYP, ONECUT1, BCL10, SMO, CLDN1, NDUFA11, DTNBP1, OGFOD1, ANG, HPS3, TOE1, NEK2, ZBTB7A, COL6A1, ST14, TRIP11, PSMC3IP, NOG, LHX1, PIGA, AMACR, ERCC8, LEP, CACNG4, P2RY1, YARS2, SLC40A1, ITGB3, FANCF, ASL, FZD5, EPHB3, TBL1XR1, HSPA14, FCHSD2, GCLM, FDPS, MAX, KCNK9, EFNB1, CHD4, NEK4, ACE2, PLXNB2, HIGD1A, GRB2, ETFDH, GSK3A, CLEC7A, GTF3C5, RAB23, MSX2, NUPR1, CNOT3, DACT1, IFNA7, MAPRE2, HSPA2, MAP2K2, AP1S1, ARRB2, IFT52, STMN1, PSMD12, BRIP1, RP9, DKC1, TAF4B, PRKACA, LIMK2, EP300, RAB8A, ANXA2, MICAL1, PLAGL1, CEP72, ALDOB, PARN, RAB11A, SHMT2, TACR3, LETM1, KRTAP10-9, PDGFRB, BCL2, GDI1, PIK3R4, PRMT7, DLD, MAPK7, MST1, APOC2, GAD1, GNG2, CORO1B, TRAK2, SNIP1, OR5D14, COL13A1, COL4A4, EXOC4, RFC2, TWIST2, FOXH1, SLAMF8, PEX6, SLC18A1, RAP1A, LLGL1, ATP6V0E1, INPP4A, SCD5, PSMD10, SYT17, FURIN, ATP1A3, BICD2, RIF1, SCP2, TMEM70, ATP7A, LAMA2, VPS11, NUP37, MRPS27, HDAC2, PPP2CA, PTPN3, SGCA, AKT1, EFEMP2, LRIG1, MFSD1, DLGAP4, IGF1, RFX3, GLI1, FANCM, LILRA5, CACNA1B, ALKBH1, KCNN3, MAB21L1, TNFRSF4, NEFH, RAD1, MYADM, PSMD7, KRAS, HLA-DOA, BOK, TRIM5, CYFIP1, MTX2, RPS5, SPATA2, PPARG, GNAS, MINPP1, PHACTR2, BCLAF1, DDIT4, SMARCA4, MRPL44, GDNF, RPS28, CHRNG, JAK2, COL7A1, JMJD1C, SERPING1, ALG12, ACSL4, SMAD3, KCNJ5, SEMA3F, PCK2, MORC2, PIK3R1, HPN, ITGB5, HAT1, LTF, NUP210, NEDD4L, ADIPOQ, ALDH3A2, NUSAP1, ELOVL7, MALT1, GDF9, DDX49, PPIA, HCCS, PRKCSH, CDK8, THBS1, ZBTB20, LGALS3, CBX8, MAPK3, CAV3, NUDT15, WNK1, PORCN, DUSP22, PLAA, ERCC1, PTGIR, CRB1, ITGA6, IDS, HYAL4, HLA-DRB3, DGKD, TPX2, ADAM15, CXCL9, COX8A, RFXANK, NCK1, HOXB7, MIPEP, NFKBIA, GNAT1, CXCL6, KCNB1, TMOD3, INHBC, RUVBL1, SMPD1, CRTC1, PKNOX1, NLN, AXIN1, KATNB1, OR2W3, SDHC, CXCR4, HMGA2, PTPN23, SEMA3A, MMD, CLN6, CD96, SMAD2, CSNK1G1, AHSG, NRL, FECH, SLC6A4, FBXW7, TRIM54, MAPK15, CLSTN2, TCIRG1, TM7SF3, NR0B1, CYP26C1, SLC44A1, SPHK1, BCR, GUCA1C, TCF20, ERGIC1, KL, GLS, PELI1, NDUFA9, FRMD4A, RASGRP3, SDCBP, PPP1R9A, RSAD2, DENND1C, SLC16A12, PER2, MAP3K7, TMEM39B, STAT5A, SYT11, CDC42EP4, GALNT12, AHI1, LDLRAP1, HOXB4, ATP6V1E1, DGCR2, RPL37A, SLC25A20, BBS7, PLEKHA4, MAPKAPK3, KIF14, SLC25A22, CIITA, TSPAN7, CAV1, SQLE, CTDP1, CD44, PIN1, MUSK, GBE1, NHERF1, CSTB, FUS, SMOC1, PLK1, PPFIA3, ABT1, VPS28, SLC25A14, LARP7, TRAPPC2, BBS1, SLC9A7, SLC12A5, SRF, HMGB1, NF2, ULBP3, CASP2, PSME4, RGS16, SUZ12, PIK3CA, CHRM3, GLA, BTC, COQ9, ZNF354A, CCL14, INTS1, IL1B, VAC14, DIP2B, SULF1, IGFBP3, SLC13A5, RHOBTB2, HIVEP2, FADD, LINS1, SMCHD1, IL6ST, TGFBR1, GNB3, UBE3A, MDH1, CRLF1, RLBP1, RPS27L, NRAS, SLC11A2, ECE1, HYAL2, RNF125, COG5, PPARD, RPS17, UGT2B28, SCO2, EHD3, TOP3A, EFHC2, MMP8, DICER1, RPS15A, ACTG2, ANAPC5, MDK, KPNB1, CDC20, OPRM1, POLR3A, DHX37, SIL1, ZC3H12A, NHLRC2, DEPDC1B, RAF1, GRIK2, PEX26, IKBKG, LBR, BAD, IL4, HSPG2, TINAG, COBL, ARK2C, PTEN, GPC4, SETD1A, ATF4, SMARCC2, RBM8A, SRC, ATP1B2, RAB5A, PDGFRA, MTF2, LARS2, APOA1, PTGER2, PSMB2, SDF4, RAB11B, SH3KBP1, MT1G, GHSR, RAB8B, DGAT1, THRA, RELN, PANK2, TACSTD2, FANCD2, ARF1, NOC2L, RAD23A, ZIC2, MEN1, LIMK1, MYOCD, HYOU1, SLC67A1, RAD51, VASH1, CPSF2, AP3B2, RPL23A, TNF, CASP3, DPH3, SPAST, SNW1, FZD2, SLC25A1, AKAP8L, DRC4, EXT2, PCCA, PRKCA, KIF7, POLD1, CASP9, RPL41, FFAR3, MAP1B, BNC2, TRIM25, PIGS, ARG1, PNPT1, GOT1, CD274, EPM2AIP1, NDUFB11, KREMEN1, CXCL12, EXOC1, VPS33B, SNCA, HLCS, PRKAG2, SDCCAG8, SMARCD1, PTPRJ, WDR33, PIK3CG, PRDX6, MAP1A, CLIC2, SFRP1, NEFL, SCN3A, FLNA, IL12RB1, DDI2, NONO, EEF1A2, PIAS4, ZDHHC7, N4BP1, MASP1, KLHL24, PTPRC, HIF1A, FGF21, SLC18A2, SEL1L, KIF24, TRPC5, GNPTAB, NKX1-1, PTN, BMPR1A, LBP, ALOX15, NIN, MPV17, HSD17B4, IGFBP7, OPA3, IGSF8, SCO1, PRLR, MEGF8, NFKB2, PTPN6, ATP1B3, BSN, SKIC2, SLC15A1, RPL38, MRPL45, POR, XBP1, SNX10, SSH3, BIN1, SGPL1, OR52N2, PHB1, SREBF1, SMARCB1, CALM3, CHAT, SETDB1, C9orf72, FOXC2, NPFF, JAM3, LNPEP, TAOK2, NNT, SURF1, DYNC1H1, PAX2, PAK3, PTPN22, ZNF81, ALDH1A2, FGD2, LTBP4, ADNP, GPX1, STX17, SEMG1, KPNA4, HLA-DQB1, TPI1, PSMB5, NFIX, BLM, WDR73, LSM14A, YY1, PTGER4, TTLL1, PYGL, ITGAV, PSMD13, FHOD1, NUP188, POLR2D, CTBP1, IFITM5, ZC3H8, UBTF, PRKCE, COLEC11, RUNX1, INPP5F, AKR1C3, TOMM22, ATP1B1, MLH1, GATA4, PRDX1, RTP2, ENC1, PGAM2, PEX13, FBXW11, TRAF7, SEMA3E, VANGL2, SPO11, PRTN3, HCRT, DYNC2LI1, SNRPG, TWIST1, CCDC8, HS6ST1, RANBP17, HMGCS1, KCTD17, HMBS, AP3B1, CCT5, KLHDC8B, MATR3, TRIP4, HAAO, ELOVL5, TAF1, MRPS33, VEGFA, SLC4A4, GSN, LSM1, TNFRSF1A, CTLA4, CSPP1, MYOC, PTPN12, HTR2A, SMURF2, SDHD, EPS8L3, NDUFB3, CPSF1, DHCR7, PRKAB1, RPL10, AEBP1, TRAF2, PLCG2, PSMA5, GBA1, XRCC5, SHOX2, TTN, CPEB4, SFRP2, PTGES2, DHTKD1, MAD2L2, SMC3, MS4A1, ITGAL, JAK1, YWHAH, RB1CC1, SPTBN5, NRP1, PIGY, CTCF, PRKACB, KCNK15, SLC37A4, PHC1, PRDM9, SLC16A2, RERE, SPCS1, SLC12A2, FZD3, EIF2AK3, PEX14, ARHGEF9, PLOD3, PDGFB, B3GAT3, ARFIP2, WDR77, MME, GNS, SLC17A7, FANCG, DNMT3B, NTF3, PKP1, SUV39H2, MTRR, PRPH, CCL19, EDN1, LAG3, RPL35A, RAPGEF6, AIPL1, MYEF2, NCOA3, DMXL2, EXOSC2, PITPNM1, MYO1C, BAIAP3, RAD21, ALG8, FGF5, PEX12, RPS23, NOTCH2, STXBP1, ERBB2, RELA, TBX21, FGF13, MAPT, NNMT, AP3D1, RAD54L, LMAN1, KRT3, RAB27A, PRPS1, FOXM1, ANGPT1, ASF1B, HP, TPP1, STK32C, EDEM1, NDUFV2, INSR, OTOF, HSPA1A, GMNN, RCHY1, SUPT6H, SCNN1D, TP53RK, FLII, EED, NIPBL, COL18A1, PPP1CB, MARCKSL1, CDC14B, SPINK5, MYLIP, C12orf57, DAG1, GLRA1, HEG1, TNNT3, CCND1, MYH9, NR4A2, PRKAR1A, PEPD, IL7, DNM1L, IRS2, NSD1, NFIL3, MRPL21, SPAG16, ACTN2, DKK1, SLC7A8, SOX4, SYN2, VDAC3, TCP1, RNASEL, ACVR1B, FNTA, IL6, ATP2B1, ARFIP1, MFAP5, HOXC4, PIGZ, PSMA6, SFXN5, GSTA4, ATP6V0D2, DNASE1L3, SCNN1G, RACGAP1, TAF6, PKD1, KCNG1, DLAT, BAX, NXN, ABHD12, DES, GUCY2F, REEP1, MADD, KCNK1, GNA11, FBN2, BRAF, POLB, GPAM, HBA1, ABCA4, GPKOW, WNT16, APBB1IP, TREX1, TICAM1, TRIM21, BDNF, F2RL1, FLT4, PALS1, EZH2, ARF4, ATP13A2, PRKAA1, PNOC, KIF13B, PLVAP, UPB1, SLC30A10, ZNF41, RUFY3, COQ2, CAT, CHMP4C, CEP63, COL1A1, PSMC4, AHNAK, IARS2, RFT1, IDH2, PMP22, CDK5, CDC42, GAB1, SLITRK3, NCOR1, S100A14, VDAC1, GRIA3, B2M, TUBB, SLC35A2, BMP2, NEUROD2, GRIN2A, RPL27, ATP6V0D1, SLC23A1, NPAT, TMPRSS9, TP53, PDPK1, FASLG, TPMT, IL20RA, PCNA, RPL11, TRAF6, SEC14L1, ETFA, FGR, ATAD3A, BST1, PRPSAP2, KYNU, RHOA, CD320, PFKL, GALNS, LIG4, ITGB1BP1, PIGT, ACTL6B, AQP2, SIRT4, SPRY4, SRGN, TLR7, TCF7, NKD1, GCKR, MICB, ATP6V1A, PRSS27, PPP2R5B, GAS6, GATA3, GBF1, ITGBL1, GPC2, PTPRS, DBR1, IL10, NDUFC1, TNFAIP3, BSCL2, NDUFS3, ZAP70, MKRN3, ST3GAL5, PPP3R1, ENPP1, CLTC, NUBPL, KIF1B, MYOT, CPS1, YME1L1, BRSK1, ANXA1, AAK1, SNX3, IDE, USP22, BRPF1, RPL36A, GRHPR, LMNA, HLA-A, OPA1, NANS, RNF138, MX1, PALM, PLN, NOLC1, ITGA2, ACADS, DYNLL1, STEEP1, NCOR2, CCR2, RPL26, NUF2, P2RX7, DOCK8, SH3TC2, AFF4, C5AR1, HLA-DRB1, PHKA2, PSAT1, IFT172, SLC9A2, ACD, PSME1, NTRK1, CLIC5, TLR3, XPO5, TRADD, FLNB, OR51E2, NPHP3, SMAD7, PLSCR1, HOXD9, IAPP, TKT, UBAP2, PRKCD, GRIK5, ARC, ALDH18A1, NSUN2, DBNL, ATP6V0A2, SNRPD1, GMPPB, VPS4B, CXCL5, USP47, MAN2B1, GFRA1, PSMA3, IER3IP1, PSMB4, PIGO, BLK, LRP5, HESX1, MPPE1, FGB, RAN, SDHB, SHH, CCL8, RNASE1, LGALS1, RTN4, NTNG2, RPS19, EEF1E1, NDEL1, DAP3, TBX18, EIF2B5, MECP2, ASAH1, MAPRE3, BCL2L14, ATXN3, MEF2C, HELB, SSB, APCS, RTN4R, PDZK1, WNT3, IL2RA, RAC1, NPR1, GTF2H5, OGG1, COMT, COL5A1, NBL1, CRKL, ALOX5, VPS52, PRKCZ, NR3C1, SLC22A1, FXN, DDX21, FANCE, VPS13C, PIGL, RBX1, ANXA11, PPP1R13B, PLAG1, AP2M1, MYH3, SYVN1, WDR48, BRCA1, HLA-DRA, PHGDH, SPOP, SLC25A4, FZD6, SPTB, FDFT1, ROCK1, DNAJB1, XPC, CBL, NLGN1, TRAF3IP2, SLC25A12, TNFRSF13B, AKT2, FBXO9, SLC3A1, ADAMTS13, CCDC40, GOSR2, FUT8, AVPR1A, TGIF1, SEMA6A, RPS27A, EREG, NCBP1, TRIP13, HNF4A, IGF1R, CACNA1E, ECHS1, MYF5, MKKS, CDC73, NUP214, INSC, GHRL, EHMT1, UNC119, TBC1D12, CDK5R1, SF3B1, RPS27, CACNG5, TNR, PTAFR, MDM2, RAP2B, FFAR1, IFT80, APOA2, KRT1, MYOD1, FBL, FAT4, MCF2, TMEM107, SSTR2, LUC7L2, CD9, IRAK2, MRPL11, TMSB10, SLC6A1, MMP14, PRKCH, ERCC2, REST, HYLS1, ADI1, MAP2K3, CRB3, PFDN2, PPP2R1A, SGCG, RUNX2, RPS10, POLDIP2, KLRC4, NUP155, MRAS, BNIP3, CAMK2D, SLC26A6, SYT12, PDHB, ARL2BP, TYK2, ZNF207, PQBP1, UVRAG, UPF3B, DCX, PSEN1, CPLX1, SLC2A1, CKAP5, MED12, ATP6V1B2, MYD88, OR1A2, CAMK2N1, XPR1, TESC, MAPK13, TREM2, ORMDL1, ALX3, LGMN, HSBP1, GEMIN4, STAG2, ACTN1, RAB26, KIDINS220, OR10S1, RAB3D, SPTLC2, TTR, PCCB, PSMD3, SRP68, MAPK1, IFT88, SLC7A6, EIF2S3, MFN2, WDR18, SORL1, NME1, SH3BP1, MTMR2, GATA2, TBCD, CDK5RAP2, PTPN1, TEAD2, GAS2L3, MCC, CNBP, CCNF, BAZ1B, UCHL1, ANKRD27, LAMA1, ILK, TERT, TNIK, OSTM1, ACOX1, DONSON, PLA2G3, PMM2, MAPKBP1, CYP17A1, SLC25A3, ARL8B, IDH3B, YWHAE, PYCARD, GRN, KLHL13

Column: 12920_2022_1306_MOESM3_ESM.xlsx-GO_gene_sets_used_in_the_GSEA-Unnamed_102
Caption: Additional file 3. GO and KEGG gene sets used in the GSEA
Genes (1313): CPEB4, IMPACT, PTGER4, OPA1, EPHB4, SRL, KYNU, RTTN, HLCS, PTK2B, HMGCL, TRPM2, SYNJ1, TIAM1, SETX, CBFA2T3, DCX, PELO, POLD1, RBPJ, METTL3, P2RY6, PPP3CB, SIRT6, HPX, PARK7, PIK3CA, CD9, KCNA3, SH3BP4, TRHR, CUL4A, LAMP1, NCDN, KRIT1, SPTBN1, CHST8, MSH2, GABRA2, COL6A3, TRAF3, KISS1R, LSG1, NPM1, IL1RAPL1, IL1B, TNPO3, SNAP23, SIRT2, STAT3, SIRT3, SLC25A24, KCNN3, SDHC, PDZD11, MKKS, SMN1, POMC, TRMU, MRPL43, STOML2, MITF, STK4, SFRP2, CCS, IMMP2L, DDX21, PLN, NUP85, CUBN, PKP2, IRF3, DNAJA3, SNX10, MAPK3, DMRTA2, RGN, PYCR1, CDK5R1, RFX3, MED25, LGALS9, PCNA, NUS1, SMARCA2, ALOX12, BCL2, PUM1, MTNR1B, ARHGAP15, PIGA, DPF2, NRXN2, RIPK1, GAA, SLC16A2, PPP1CB, DCC, PARS2, ESPN, RAD51, PPAT, SMARCAL1, IRF4, OR2T29, NDFIP1, HEY2, NPHP3, CACNA1A, DET1, WFDC10B, FZD7, CHMP4A, PARP14, OXSR1, SLMAP, C1QBP, PDK2, PTTG1IP, PSMB10, OXTR, HNMT, NDRG2, ZNHIT3, PDK1, SLC9A7, LMBR1, NOS1, LMO4, KPNA5, CYP11B2, COASY, PLA2G4D, INVS, EEF2, SIRT1, RPS29, TBX20, S100A10, AXIN2, TRAF7, IGF1, POU3F4, RIPK4, BST2, RGS6, PAFAH1B1, SLC4A8, PTCH2, NCK2, PRKAG3, PKN1, MAP1LC3A, NOTCH1, RPL38, HMGCS2, CASK, PAX7, TYRO3, B3GAT3, LRP1, WAC, VPS13A, GMNN, PEF1, ERCC4, C3, EFNB1, NFASC, CLCN4, BBS7, MAF, SLC9A1, SH3PXD2B, STAC, ARSA, DDX47, SYP, LIMK1, SDHD, HLA-A, RHOB, PRNP, CYP17A1, DKC1, TAF2, WNT5B, ITGB4, CCR2, NLK, FBXO5, ALPL, GOPC, NUP37, OR6V1, SCN1B, HMGB2, DDX56, GPC6, ADIPOQ, ZSWIM6, AGPAT2, NDUFV2, PSMC1, IKBKG, ACADS, ACSM3, ZMYND10, SUMO1, CPT1A, ATRX, SMAD3, ATG5, ASB1, ZNF41, WNT3, B3GALT6, POT1, HERC5, TGFB1, ALPI, SLC9A3, MEF2D, SCD, VPS52, MRPL23, PKD2, ALDOB, MRPS23, CEP164, B4GALT1, GRIN2A, SYK, PRMT1, GOLGA5, PTK2, PRKAB2, EVC2, BSCL2, PIGY, PREX1, NOL6, MCM3AP, HSPA1B, GABRA5, IL10, PTPN2, PREPL, SMURF2, FKRP, MYOCD, PFKFB2, NDUFB11, GABRD, NCOA6, CD96, HTR2A, RAPGEF1, DNM1L, SYCP3, GLRX5, SMAD6, PFKM, IGHMBP2, TYW2, SH3BP2, TGDS, GSK3B, HSPG2, SLC41A1, USP33, MS4A1, VAMP1, PDCL3, TNF, ARID1A, KRTAP10-11, PRKAA1, PLA2G2A, SRP72, TXNDC12, DYM, G6PD, MRPL21, ATP2B4, SFTPD, RIT1, SARM1, OFD1, NIPBL, ABCD1, BAD, HSF1, DHCR24, DDX46, MYO5A, SSR1, FLT4, EIF2S2, PRKCSH, SULT1A4, HLA-DOB, DIAPH2, TACR3, PRG2, RPL30, TMEM39A, NUMA1, GSTM1, PTPRZ1, ARG2, PAXIP1, ING2, PFN1, KCNN4, KCNAB2, ABR, PHOX2B, MYF6, COG4, HOXC13, EPC1, MTSS1, TARDBP, EXOSC3, RNPC3, RET, CD74, SCRIB, FANCM, RDH14, VIL1, NFKBIA, DVL3, CHST3, ATP6V1G2, PRKG1, ACTR5, MTRR, BAX, HYLS1, SPIRE2, PERP, KRT6A, HSD17B4, EED, FOXP3, NLGN1, PDHB, KIF7, DNAJC6, NDUFB8, TUBB2B, PPP1R12A, SMAD2, ILDR1, LPGAT1, METTL5, EHD4, PSMA7, ANXA1, TAC4, HPGD, PROK2, BMP3, KRTAP1-3, GFM2, KCTD10, STK3, ATF6, CAMK1, CEACAM1, IMPDH1, TMEM107, MEF2C, RNF34, GCA, DYRK3, HUWE1, FPR1, HMGCR, TPM1, CHD6, PTPRC, STAR, HLA-F, B4GALT4, PACSIN3, HLA-DPB1, RNF43, KIF1B, MCL1, PSMA6, TRPV1, YME1L1, GPR137, OR51Q1, ELN, CFH, SLC4A4, LRP10, STXBP1, TRAF1, IDE, IL5RA, FUT4, DKKL1, ARF1, MDK, IQGAP1, PSMD3, RPLP0, BTRC, ITGA1, DPM3, KCNJ10, PSME1, CAV1, XRN1, GDPD4, POLR2F, RAB5B, GNAO1, MLC1, WDR73, PRTN3, SCN3A, F2R, OR5AS1, GRIN1, COMT, NRP1, TBC1D4, ANAPC7, UBA52, PARN, UVRAG, TRIM32, FUS, PSMB5, STX16, CFTR, NOX1, CEP290, APOA2, ADAMTSL2, GBA1, ODAD4, RTN4R, LANCL2, LBR, LAMA2, CAMTA1, PRKCD, KIF14, CBL, MARCKS, KLKB1, ROPN1L, THOC2, RPL35A, YY1, REST, SMCHD1, NSD1, MDM2, PIAS1, TIPARP, PML, STUB1, CD19, IL7, GDPD2, BLM, NUP93, PEX11B, SEMA3A, BLK, S100A8, FXR1, HERPUD1, RUNX3, PPID, FBXO22, NFKB1, KCNMB3, SOCS3, SKI, CXCR4, GPSM2, PLCB1, TLR8, NONO, SLC39A14, TRIP11, APOA1, UGDH, LMAN2L, VANGL2, RPL11, SMAD4, LIPC, COQ2, DTNA, GPHN, MBTPS2, PPP2R5D, TRPC5, NR1H4, HOXA7, NDUFC2, AP3B2, PIGB, TPX2, TMPRSS4, VAMP2, IRF1, ZDHHC1, PRC1, NDUFAF1, IGF1R, COL22A1, AVP, CRKL, SORL1, MRPS16, KCNK9, POMT1, KPNA6, SDHB, MMP14, FTSJ1, CA2, CBS, CYBB, GJB1, MYO18A, ORMDL3, KCTD17, OR52E6, VEGFA, FAP, BIN1, SPIB, AP4S1, POLR1C, TNRC6A, IL1RN, NF2, GLA, BTK, SHANK3, GOLGA3, FOXH1, TMEM98, PHKB, AP4M1, PTPN1, IL17RC, FFAR2, MMP9, CAPNS2, NTSR1, GPC4, PRTFDC1, YWHAG, ASNS, GTF2H5, SLC13A2, KIF11, GOLGA4, AZU1, TRAPPC4, ADAMTS1, DONSON, ANXA8, HDAC2, EPS8L3, DZIP1L, NTRK3, BAP1, PIK3R2, KCNQ1, TGFB3, NIN, ESR1, IFNG, ANAPC5, CEL, TRPS1, MYH9, BRSK2, CHD7, KHK, PIGT, CD274, MECP2, PURA, PPP2R1B, LZIC, HSPB1, PINK1, GP6, VAMP8, MIS12, TRIM35, MAPKBP1, ANGEL2, TNFSF18, FHL1, GATA4, COL5A1, ASAH1, PTRH2, SUCLG2, STXBP4, TNRC6C, DKK1, ABCB6, IKBKE, ATAD1, UBE2A, HMGB1, JAK2, MKNK2, MAN1A1, PAK3, N4BP1, PPP1CA, HLA-DRB1, RPS24, COBL, ITGA2B, GATA3, DYSF, NARS2, CYP26B1, PACS1, DBNL, LMOD3, SLC6A2, MORC2, PEA15, ACACA, FFAR3, HERC1, TNPO1, MRAS, TERT, PEPD, DALRD3, CD2AP, ALG8, PAN3, ZFP36L1, PDHA1, ACSL6, SAR1A, RPS15A, MCOLN1, CKAP2, MAP3K7, ACBD5, GPS1, NLRP1, MAD1L1, SAFB, CABIN1, RPS19, DDOST, PCDHA7, PTS, ITPKC, KMO, NPR2, PIGH, TK2, BNC2, DLST, HIBCH, PPP1R3F, CTPS2, ZIC2, GMCL1, WNT7A, CXCL1, RYR1, POU4F1, LRRC8A, PLOD2, BLOC1S1, IGFBP4, MAN1B1, MAS1, UBE2J1, GRIA2, EVL, RGS2, TAOK1, TBX18, GATA1, EFEMP2, ATP2B1, CPAP, STEEP1, KRAS, CAV2, PIGL, TMSB10, TRIM28, ACBD3, VGLL1, EIF4ENIF1, ADAMTS13, SNX27, CXCL12, ACP5, CDK5RAP2, GSN, SLC24A1, USP47, USP7, P2RY2, ITPR1, TGFBR2, STOM, HBG2, PSME2, GBX2, KCNJ2, JAM2, CDC14A, ZC3H14, ATP1A1, APEX1, CEP68, GALNT9, TSC1, SMARCD1, TYROBP, AKT1, ZFYVE19, UBAP2L, AFG3L2, ANAPC2, CHRNG, PDPK1, PITPNC1, ERCC2, MARS2, BCLAF1, PDK4, KCNH2, IL6ST, AKR1C3, PMAIP1, DDI2, PACS2, CRLF1, ITCH, SSTR3, ELOVL7, SLC18A2, IQSEC3, COL2A1, PCMT1, CD36, ACHE, SERAC1, DOCK6, FLNA, ETFA, POLR3A, CCND1, EXOSC9, EWSR1, IL12A, CEP152, GML, NHLH2, ISCU, GMPPA, ESRRB, GAD2, FBXO6, MBD2, ANXA4, SLC4A1, SV2A, TBX3, NEFL, SLCO4A1, RNASEL, FGF21, SLC3A1, KLHL12, TAF5, HMGA2, GABARAPL1, HPD, MIB1, TAF1, MPL, TRIP13, PDE3B, MLH1, COL18A1, IL23A, MMP1, AHCY, TRAF6, GRB2, ARK2C, C9orf72, SYT11, MAP2, BRCA2, KIF13B, LPA, SHC1, DPT, PAM, IRS2, LZTFL1, USP9X, FBXL12, CRIPT, NR2E1, BRAF, LAX1, MNDA, CXCL9, ARL2BP, MYO9A, DNASE2B, SMAD7, MDH2, SMC3, TERF2, SMO, YEATS2, WDR48, CDC25C, ATM, USP36, NOG, NTRK1, RECQL5, PSMD13, TGFBR1, LZTR1, MPZ, NDUFS7, FRMD4A, HOXB5, DHX37, TREM1, SHH, IDH1, UBL7, PTPRO, MAP2K1, EDNRB, RAB21, ALMS1, RHOA, PDGFRB, ADAM9, ATP1B3, RAB11FIP1, RIN2, HCK, DCT, LRP6, CAPN3, BAZ1B, TMEM127, RPS3, BCL10, MED12, PRR7, PROS1, ATP13A2, NRAS, INSR, CSTB, UPF3A, HTR2C, HECW2, ITGA3, GNL2, IFT88, RABGAP1, LRRK2, CEP70, SLC3A2, ARRB1, BBS12, TSPAN7, SPP1, ALG9, DNM3, GLUD1, HOXD13, HCRTR2, PRKCA, OR2B6, GRIN2B, DYNC1LI1, TRAK2, MAX, ABCD2, CACNG4, DDR1, TCF15, GPRC5B, IRAK1, SCPEP1, ATP6AP1, NUP62, SCNN1G, HMOX1, RPS6, SFRP1, GDI1, PTK7, TPM2, WDFY3, CCR10, KIF5A, LDLR, CTDP1, DLL1, CWF19L1, SLC39A13, COL4A1, EBP, CTCF, GAS1, SOAT1, RHEB, TSEN34, CCDC47, RAB3B, FTO, SLC25A1, UBE3B, RNASE2, AIP, ERCC8, ADAMTS10, DDX11, DDX6, SAV1, RHOQ, SLC9A4, DIP2B, KCNK10, NEK2, TRPC6, TBCD, PTPN22, KL, RAP2B, SNX8, HOXC5, DENND2D, NUAK1, GNA11, ADNP, TNIP2, MRAP, FBXW7, PPARG, BCL3, DLX4, TNC, CFLAR, IFNA21, ZBTB1, NRGN, PJA2, CTNNBIP1, KCNJ8, GCG, PSMD12, PSMD7, TDRD1, ANAPC1, PPP1R15A, AHSG, SPATA7, DPYD, SATB2, COX8A, PSMC5, ABL2, TPM3, FGA, OSBP, IL7R, HCCS, SPHK1, AATF, CCND2, SNX17, MYH6, PRDM8, RAD9A, PTEN, AURKA, RPL39, IFT172, LMNA, UCN, SCN9A, FGF6, UBE2W, PPP3R1, ETS1, AMACR, FANCA, BARD1, STAT2, CDKL5, SNRPD2, ADAM17, GPX6, TBX22, PTPRJ, NOTCH4, PTPRN, UQCRFS1, STIL, MYB, ACTB, HCRT, WAS, RFXANK, PSMD11, FOXE3, RFC3, MDFI, KNTC1, CD40LG, SSNA1, DPH1, HDAC1, TYMS, FANCD2, FAT4, SLC30A10, RORA, VPS28, RAB11A, IFIH1, NDE1, DDX51, FGF2, MT1H, NYX, UBE2Q1, PSCA, CHMP1B, HSD3B7, IL4, CCDC8, ZMYND8, LAIR1, NNT, PEX16, MAP2K5, FANCG, EXT2, ADAMDEC1, RGR, STAB1, LIMK2, CNOT2, ASGR2, SCUBE3, LCMT2, IL21, CDC20, NUDT9, TRIM8, TNFRSF1A, PPBP, SYNE1, SPHK2, CACNA1D, POLG2, LCK, AACS, STX1A, TSPYL2, ODC1, NDUFA10, RNASEH2A, GNPTAB, UBE3A, RUNX1, TTLL5, FKBP1B, ADIPOR1, SLC15A2, MBD5, HADHA, GFRA2, RPL10, NFIX, ARHGEF2, SMARCA4, ATR, DYNC2H1, NF1, LMTK2, CDC42, GALNT3, SMPD1, CDYL, IL33, ASB10, GPX1, CD200, MTHFD1, PSMB3, IFNA8, DNAL1, KLHL9, PSMB6, EIF2AK3, GLUL, STAT5B, MCC, PSMD8, BBS2, TP53BP2, CCL13, FZD2, GTF2I, ABCC6, HSP90AB1, SREBF1, NGFR, PSMA1, PSEN1, TSSK4, GADD45B, PSENEN, CYB5R3, HRAS, LRPPRC, SEMA4A, BPI, GSK3A, CD63, MAP1LC3B, HOXB9, RAB3GAP1, DOCK9, SIM1, TBX6, PAPSS2, AAAS, SNAP25, PRKCQ, SYTL4, PHLDA1, TXNRD1, POLR2D, SPSB2, MEN1, WWC1, CTNNB1, SLC25A14, TNRC6B, LOXL3, ASPH, PSMD6, MSR1, SEMA5A, ISLR2, ATP6V0A2, EEA1, ELOVL3, BANF1, CALR, MYH7, DOCK10, IL15, SLC12A2, PROC, CACNA2D2, PSMA4, SMPD3, PNPLA8, PRKDC, KDELR2, ACOX1, SP100, TNFRSF18, CXCL11, MME, CXCL16, DICER1, PPARA, GLI3, STAG2, RAB23, PGM3, SNIP1, JUP, STRN, FOXF1, PRKACA, NDP, BECN1, MC1R, ERCC5, NHS, PECAM1, PPP1R1B, RRAS, LETM1, CPEB3, NUP160, MAPK8, ATP1B2, CCL16, FBN1, LSM3, FOXC2, BMP6, HLA-DRB4, PUS1, TMOD1, MAP2K2, RPL36A, DHCR7, IL1RAP, CDKN2B, NTRK2, RB1, POLA1, FUT8, PIK3R5, OR4D5, TAF7, INPPL1, EVX1, DMPK, MPST, SECISBP2, ABCB1, IGF2BP2, CLTC, HLA-G, HIF1A, SOD1, TRH, HTR1D, SRPK1, MIF, NDUFS8, NCF2, TSLIG3A, PEX7, SUCLG1, PHB1, FCHSD1, WWOX, COLQ, NR4A2, CUL7, MRPL9, ATP1B1, WDR19, TNFRSF1B, ARL4D, TOR1A, ERCC6, KCNG2, COLEC11, RPS10, NCBP1, LEP, FGF13, LEF1, MX2, ERCC3, ACTL6A, FREM2, MKRN3, CALM1, KCNE1, ATP8B4, PPP1CC, MIA3, KCNK3, SIL1, GFI1, IL27RA, MBTPS1, ITGAV, MAP3K1, ABHD12, FSIP2, HLA-B, FBXO4, PRKAR1A, AUH, ITGB7
